Paper: PMC10359400
Source: Rummagene, which extracts columns of genes from supplementary tables. Genes are given as human symbols even where the study used another organism, and not in the table's order.

Column: 41598_2023_38762_MOESM8_ESM.xlsx-Sheet1-Supplementary_Table_2_PCA_loadings_for_top_20_genes_that_affect_principal_component_1_PC1_and_principal_component_2_PC2_for_HPMEC_and_HPMEC_
Caption: (0.1 mM) replicate from the poly(I:C)-activated condition was an exception in HCAECs (Supplementary Fig. **2**)  Supplementary Table 2
Genes (19): HMGA1, COL6A3, B2M, TIMP1, RPL12, FN1, MMP1, MT2A, EFEMP1, MT-ND5, FTH1, IGFBP4, MT-ND4, MT-ND4L, EEF1A1, MT-CO2, HSP90B1, SERPINE1, FTL

Column: 41598_2023_38762_MOESM8_ESM.xlsx-Sheet1-Unnamed_1
Caption: (0.1 mM) replicate from the poly(I:C)-activated condition was an exception in HCAECs (Supplementary Fig. **2**)  Supplementary Table 2
Genes (15): ISG15, HLA-B, HLA-A, TUBA1B, GAPDH, LGALS1, IFITM3, HLA-C, IFI6, IFI27, S100A6, MMP1, IFITM1, B2M, LY6E

Column: 41598_2023_38762_MOESM8_ESM.xlsx-Sheet1-Unnamed_2
Caption: (0.1 mM) replicate from the poly(I:C)-activated condition was an exception in HCAECs (Supplementary Fig. **2**)  Supplementary Table 2
Genes (19): SERPINE1, MT2A, FTH1, POSTN, IGFBP3, IGFBP7, PLAT, FN1, B2M, CCN2, HMGA1, EEF1A1, TIMP1, IGFBP4, TFPI2, CDKN1A, TXNRD1, MT-ND5, FTL

Column: 41598_2023_38762_MOESM8_ESM.xlsx-Sheet1-Unnamed_3
Caption: (0.1 mM) replicate from the poly(I:C)-activated condition was an exception in HCAECs (Supplementary Fig. **2**)  Supplementary Table 2
Genes (20): HLA-C, HLA-B, LY6E, PFN1, HSPA8, IFI27, ISG15, RPL36, STAT1, IFITM3, TUBA1B, MX1, PTX3, IFITM2, RPL35, SRGN, HLA-A, IFI6, B2M, IFITM1

Column: 41598_2023_38762_MOESM1_ESM.xlsx-upregulated_HPMEC-List_of_top_20_genes_up-regulated_by_high-NMN_in_poly_I_C_-induced_HPMEC_
Caption: of samples treated with high-dose NMN, differentially expressed genes (DEGs) between control and high-NMN (**1**)  Supplementary Information 1
Genes (18): THSD4, ACTA2, THBS2, WNK4, TXNRD1, ABI3BP, AK4, TMEM132B, GSTM3, BCAM, SLC6A6, PPARA, PAMR1, PIR, SLC7A11, APLN, ZBTB16, NQO1

Column: 41598_2023_38762_MOESM1_ESM.xlsx-downregulated_HPMEC-List_of_top_20_genes_down-regulated_by_high-NMN_in_poly_I_C_-induced_HPMEC_
Caption: of samples treated with high-dose NMN, differentially expressed genes (DEGs) between control and high-NMN (**1**)  Supplementary Information 1
Genes (20): RCAN1, SKA3, SHCBP1, PCOLCE, CCNB2, TRIP13, AMIGO2, STMN1, MCM4, FOXD1, H2AX, ADM5, MXRA8, FEN1, TNC, ORC1, MCM5, ZWINT, MLH1, LMNB1

Column: 41598_2023_38762_MOESM1_ESM.xlsx-upregulated_HCAEC-List_of_top_20_genes_up-regulated_by_high-NMN_in_poly_I_C_-induced_HCAEC_
Caption: of samples treated with high-dose NMN, differentially expressed genes (DEGs) between control and high-NMN (**1**)  Supplementary Information 1
Genes (19): ZC3H6, AEBP1, IGFBP5, SLC7A11, GAA, CFB, MAPK8IP3, CDKN1A, ARRDC2, TKT, KLHL24, TXNIP, SRXN1, VSIR, MFGE8, IGFBP4, ITGB3, SRPX2, NQO1

Column: 41598_2023_38762_MOESM1_ESM.xlsx-downregulated_HCAEC-List_of_top_20_genes_down-regulated_by_high-NMN_in_poly_I_C_-induced_HCAEC_
Caption: of samples treated with high-dose NMN, differentially expressed genes (DEGs) between control and high-NMN (**1**)  Supplementary Information 1
Genes (20): PTX3, SHCBP1, H2AZ1, DNMT1, MKI67, TOP2A, DHFR, EFNB2, ASF1B, TCF19, CDC20, CCDC85A, GMNN, PLK1, HNRNPM, PKMYT1, PCNT, STIL, TPX2, GABBR2
